Paper: PMC2736652
Source: Rummagene, which extracts columns of genes from supplementary tables. Genes are given as human symbols even where the study used another organism, and not in the table's order.

Column: msb200955-s5.txt--Supplementary; msb200955-s6.txt--Supplementary
Caption: Overview of all background-corrected E2-E3 interactions detected on LacZstaining
Genes (176): RNF151, NFX1, RNF113B, RFPL2, CBLB, DTX3L, BRCA1, SYVN1, TRAF2, PHF7, MSL2, VPS41, TRIM9, RNF213, TRIM22, TRIM2, TRAF6, MID1, BIRC7, RNF135, RNF115, RNF150, RNF167, TRIM4, RNF5, TRIM43, VPS11, PDZRN3, TRIM54, ANKIB1, RNF114, SIAH2, LNX1, TRIM24, BFAR, PEX2, TRIM11, DTX2, RNF130, TRIM15, RNF17, SHPRH, ANAPC11, MNAT1, TRIM3, AMFR, PML, COP1, IRF9, RNF6, RNF166, ARIH1, MARCHF1, CBLC, RNF38, CHFR, RNF168, MKRN3, TRAF5, RNF111, TRAIP, MKRN2, RBCK1, MUL1, SYTL4, UHRF2, RNF157, ZNRF1, RNF175, MTF2, ADNP, PCGF5, RNF186, RNF7, TRIM32, TRIM52, PHF21A, NHLRC1, TRIM55, HLTF, TRIM63, RNF183, ZNRF4, ZNRF2, MDM4, TRIM35, TRIM62, LNX2, MEX3B, MYLIP, LONRF3, MARCHF2, MKRN1, RNF13, RNF121, RNF41, TRIM31, UBOX5, ARIH2, CGRRF1, TRIM41, RNF103, SH3RF2, TRIM48, TRIM72, DZIP3, RNF2, RNF170, UNK, TRAF7, BIRC3, RFWD3, ZSWIM2, TRIM37, RSPRY1, RNF8, TRIM26, RNF113A, RNF32, TRIM10, CNOT4, RNF19A, TRIM28, SH3RF1, RNF10, RFFL, MIB1, RUFY1, RFPL3, DTX1, RNF26, PCGF3, TRAF3, RBX1, RNF11, RNF141, TRIM5, KAT6A, RNF112, NEURL1, MYCBP2, TRIM56, LONRF1, NSD2, ZNRF3, MIB2, RNF14, RNF123, RLIM, SUPT4H1, TRIM65, ZNF598, RAG1, TRIM21, TRIM68, LRSAM1, MAP3K1, NSMCE1, UHRF1, CBLL1, RC3H2, TRIM40, ARK2C, OBI1, RNF187, RNF182, RNF24, RNF34, MID2, RNF31, TRIM47, TRIM8, TRIM34, MGRN1, RNF149, BIRC2

Column: msb200955-s7.xls-Blad1-RING
Caption: Overview of observed E2-E3 interactions compared with literature-curated, biochemically functional interactions
Genes (195): TRIM65, RUFY1, RNF144B, RNF38, TRIM34, RNF168, RNF157, TRIM56, BIRC7, MKRN2, IRF9, TRIM15, ZNRF1, TRIM43, ZSWIM2, TRIM40, TRIM31, RNF26, KAT6A, TRIM62, SYVN1, RNF25, RNF17, RNF170, TRIM41, CBLB, CBLC, MIB1, PJA1, RNF32, RNF6, RNF175, CBLL1, ADNP, RSPRY1, TRIM11, TRIM63, RNF111, TRIM9, RNF123, ARK2C, ZNRF2, CADPS2, MGRN1, TRIM47, RNF34, TRAIP, MKRN3, RNF112, RNF11, RNF31, RNF20, BARD1, SH3RF2, RNF130, NFX1, NHLRC1, PCGF6, PML, RAG1, RNF146, ANAPC11, MARCHF2, TRIM74, RNF151, TRIM32, MIB2, ZNF598, SYTL4, BRCA1, MID1, TRIM37, CGRRF1, VPS41, RNF43, TRIM13, ZMYND11, TRAF6, PCGF3, RFPL3, RNF113A, MKRN1, PCGF2, LRSAM1, TRIM60, RNF135, TRIM21, RC3H1, TRAF7, ARIH1, RNF183, TRIM51, TRIM28, TRIM4, NEURL1, RNF40, LONRF1, LNX1, RMND5B, NSMCE1, RNF14, TRIM72, TRIM8, RNF139, RNF166, TRIM69, DTX4, SH3RF1, RNF113B, DTX3L, RC3H2, BIRC3, RBX1, TRAF3, RLIM, TRAF5, PCGF5, RNF8, PCGF1, RNF122, RFPL2, MNAT1, RNF186, AMFR, RBCK1, RNF114, RNF152, MTF2, DTX2, TRAF2, RNF121, TRIM26, TRIM52, CNOT4, RNF141, SUPT4H1, BIRC2, SIAH2, TRIM48, RFWD3, SNURF, TRIM22, RNF150, COP1, VPS11, RFFL, TRIM35, BFAR, TOPORS, RNF149, RNF41, DTX1, ZNRF4, RNF103, TRIM38, PHF21A, RNF24, TRIM10, RNF13, PHF7, TRIM24, MID2, DZIP3, VPS8, PDZRN3, TRIM68, MYLIP, PEX2, PJA2, TRIM3, MAP3K1, RNF10, SHPRH, ANKIB1, MSL2, RNF5, TRIM2, LONRF3, RNF7, CHFR, RNF187, UNK, RNF115, HLTF, RNF167, LNX2, MYCBP2, RNF182, UBOX5, STUB1, MARCHF1, RNF2, ZNRF3, TRIM55, MEX3B

Column: msb200955-s2.xls-Blad1-Approved_Symbol
Caption: Overview of human ubiquitin-conjugating enzymes
Genes (37): UBE2D3, CDC34, UBE2W, UBE2E3, UBE2L5, UBE2L6, UBE2E2, UBE2S, UBE2Q2, UBE2V2, UBE2M, UBE2O, UBE2NL, UBE2L3, UBE2U, UBE2B, UBE2D1, UBE2E1, UBE2Q1, BIRC6, UBE2G2, UBE2Z, UBE2A, UBE2D2, UBE2I, UBE2J2, UBE2D4, UBE2T, UBE2N, UBE2H, UBE2F, UBE2R2, UBE2K, UBE2C, UBE2V1, UBE2J1, UBE2G1

Column: msb200955-s2.xls-Blad1-Previous_Symbols
Caption: Overview of human ubiquitin-conjugating enzymes
Genes (6): UBE2V1, UBE2L5, UBE2G1, UBE2Q1, UBE2D1, UBE2K

Column: msb200955-s2.xls-Blad1-Ensembl_ID
Caption: Overview of human ubiquitin-conjugating enzymes
Genes (34): UBE2N, UBE2Q1, UBE2W, UBE2U, UBE2G1, UBE2Z, PEDS1-UBE2V1, UBE2O, UBE2H, UBE2A, UBE2B, UBE2D2, UBE2M, CDC34, UBE2S, UBE2I, UBE2J2, UBE2L6, UBE2T, UBE2E3, UBE2E1, UBE2E2, UBE2C, UBE2K, UBE2D1, UBE2R2, UBE2V2, UBE2L3, UBE2D3, BIRC6, UBE2D4, UBE2Q2, UBE2J1, UBE2F
